Paper: PMC6415349
Gene lists read by software from the paper's tables and supplementary files (Rummagene). Names were converted to human gene symbols, whatever the organism studied; row order is not kept.

Column: 40104_2019_326_MOESM7_ESM.xlsx-Sheet1-Unnamed_3
Caption: CDS, including 94 sites that could lead to nonsynonymous amino acid changes (Additional file **7**)  Table S6. A-to-G sites resulting in amino acid changes. (XLSX 13 kb)
Genes (58): LIPA AOX1 TLR1 BZW2 RCL1 CUL4A CCNI COPA CD55 AZIN1 KCNA1 ACOT4 DNAJC27 YWHAE TET2 INPP5B DMGDH RPL37A KAT6A BPHL DUSP19 ZRANB3 WDR75 USP8 PTPRZ1 WHAMM HFM1 N4BP1 RND3 IDE MRM3 UFSP2 SPATS2L RIPPLY3 GRIA4 DCAF1 CCDC39 HTR2C DCP2 CLYBL HPCA DPT AKAP8 MRPS31 SERPINC1 YEATS2 ACSM4 AGMAT GRIA3 PDIA3 GARRE1 STAT4 PPARG GRIA2 PPIL4 NAA16 GRIK2 ATP5PD

Column: 40104_2019_326_MOESM8_ESM.xlsx-Sheet1-Unnamed_5
Caption: editing sites spanning 169 expressed genes were shared by the seven tissues (Additional file **8**)  Table S7. RNA editing sites shared by the seven examined tissues. (XLSX 27 kb)
Genes (137): MED13 CALU RPP30 PSMC6 TNFSF10 IPO7 SH3GLB1 INPP5B RINT1 UBXN8 ZNF516 ZNF250 GPALPP1 GATAD1 GLUL MBNL1 DMXL1 METTL21A ABLIM1 WHR1 PPIL4 MFSD8 GARRE1 ARHGEF2 SPATS2L RASSF2 EXOSC7 CYBRD1 MRPL42 TAPBP WDR75 MPDZ CD55 L2HGDH ATP5MG CCNYL1 CSAD DDX46 DLAT SDHB MKKS CPNE3 MYH1 PRPSAP1 CRYL1 ZNF354A DSN1 OSGEPL1 GYS1 WHAMM EOGT SLC38A9 ZNF146 DENND6A DPY19L4 LIFR SPTLC2 OXCT1 ST7L YAE1 MTRF1 RPAP2 TPM1 RCL1 LAMP2 MRPL50 MRM3 ACADSB TCTN1 COPS2 HINT3 DCP2 ZCCHC8 EIF4G2 PDE12 RENBP NRP1 MPHOSPH9 CCDC90B OCIAD1 MCM3AP NOCT C9orf85 IFT52 BZW2 PRKDC CDC14B RNF10 RIT1 ENTPD1 PDE8A CEBPZOS TMEM106B RAD23A SLU7 DCAF1 CETN3 MTERF3 DHRS7 SLC25A29 DCAF11 MCL1 PRKD3 ZNF133 SNAP23 TMEM63A BAX POLR3F PPP6R3 SHE CUL4A PPP1R15B EMC7 PTCD3 DDX6 TIMM29 STX17 PPIG EIF4H PLSCR4 PARP3 SCARB2 DENND2A NFATC2IP ZNF672 NDUFAF6 COX19 KDSR CUL9 RNF14 METAP2 MTRR RMND5B UROS TRIM27 UQCRFS1 PBDC1
